Source: Rummagene, which extracts columns of genes from supplementary tables. Genes are given as human symbols even where the study used another organism, and not in the table's order.

Genes (922): ABCA1 TCN1 SLC5A9 SLC27A3 KCNJ16 KCNMB4 SLC25A37 KCNV1 PAPPA2 IPO5 SLC39A3 SLC5A3 ATP6V1E2 ATP6V0D1 SLC25A33 CFHR1 SCN3A KCNQ2 RHAG SLC24A4 SLC6A13 SLC6A3 NUP54 CHRNB2 ATP2A1 ATP6AP1 SLC7A5 SEZ6L2 PRF1 SYS1 SLC5A2 BPIFB2 ABCB5 SLC41A2 ATP4A APOL1 CATSPER1 KCNAB3 SLC25A23 SLC39A14 MT-ATP8 KCNJ5 SLC71A2 SLC6A4 CFTR ATP6V1A KCNJ6 PAM16 MSR1 SAC3D1 SLC17A7 KCNG4 UCP3 SLC12A1 PAPPA AQP2 TMEM184C SLC10A1 C2 SLC22A11 AQP5 KCNS2 ABCC9 KCNN2 SLC16A6 IPO13 APOA5 SLC16A1 BCAP31 WDFY2 SLC10A3 SFXN2 NECAP2 SLC17A6 CACNG3 HHIP C7 NGB SLC25A18 ATP6V1B1 KCNE2 SLC24A2 CNGA2 IPO8 CR1L MFRP SLC9D1 CNGB1 CCS SLC4A4 ABCB11 ASTL SLC75A1 C8A KCNAB1 PPP1R8 HDLBP APOE METTL24 ABCB8 SLC9A7 SLC18A2 GGA2 ATP8B4 FLVCR1 APOA2 SLC6A15 ATP7B RAD50 SLC39A2 SLC34A2 KCNQ1 SLC27A4 SLC33A1 ATP8A1 SLC25A2 SLC24A1 CNGA3 SLC22A12 KCNK16 SLC15A3 CACNA1H SPNS1 SFXN3 APOL3 TCIRG1 KCNH5 STX18 SCN8A CFB ATP13A5 SLC44A2 ATP5MF SCN2A AQP4 CFHR2 SLC16A14 CACNA1S KPNB1 SLC4A5 NUP88 NRXN2 KCNV2 IPO11 CNTNAP5 CACNA1I KCNQ3 CNGA4 SLC16A10 ATP4B CACNG2 ATP1B2 NETO1 KCNQ5 SLC12A9 SORL1 SLC22A23 COX11 NUP62CL SLC41A1 SLC26A3 DMAC2L TNPO2 SLC39A6 SLC25A10 ABCG8 ATP1B4 SLC2A11 PITPNC1 PRAF2 SLC2A1 LENG8 SLC35G1 SLC6A7 TNPO1 ATP1A4 SLC39A12 ATP6V1H SLC22A1 SLC25A38 ARL6IP5 ATP5F1B SLC7A2 SLC5A6 ATP5F1D SEC14L1 KCNH8 SLC14A2 SLC26A4 KCNA7 ATP10B SLC12A3 SLC45A3 STAM2 SLC35E4 CHRNB1 SRPX SPNS2 COX7A2L SCN2B CACNB4 SLC2A8 SLC6A16 SCN10A TM9SF4 SLC25A22 SLC19A2 SLC6A14 SLC23A2 SLC24A3 SLC16A4 TM9SF2 ATP8A2 BPIFA1 TOM1L1 APOL5 SLC26A2 SLC25A15 ABCF1 SLC6A17 CLDND2 SCN7A ATP6V1G2 KCNJ9 REEP4 CP SLC35B1 SLC4A7 ABCG5 CSMD3 HEPHL1 RANBP9 CACNG7 CD46 SLC29A1 KCNK17 ABCA4 SLC6A12 KCNG2 SLC25A42 SLC18A3 KCNT2 ATP6V0E2 TMEM184A SLC9C2 CTNS SLC22A9 CACNA1G SLC39A8 KCNJ11 PGAP1 MEP1A SLC5A11 TOMM7 ATP6V1E1 SLC35A1 KCNC4 SLC44A1 ATP5F1A LAPTM4A ABCA9 SLC23A3 BPIFB4 KCNH4 ATP2B4 ABCA5 CNGA1 SLC16A11 RANBP6 KCNA1 SLC41A3 SLC25A30 SLC13A1 SPRYD3 SLC29A3 CACNA2D3 SLC25A29 PITPNM3 KCNJ15 SEC14L2 NUP107 ATP6V0A2 SLC29A2 SLC17A4 ATP6V0D2 SLC35A5 TMEM184B AQP1 SLC22A8 SLC5A1 SLC4A1 APOL2 ATP1A2 SLC22A25 ATP2A2 TOMM20 SLC25A11 BCAP29 ABCC6 OXA1L SLC25A31 SLC10A5 SLC25A39 SLC25A35 ATP5ME ABCD3 AQP10 SLCO3A1 SLC10A2 MPZL3 SLC25A44 SLC7A8 SLC35G2 LAPTM5 SLC25A43 SCN3B SLC6A5 TXNDC17 KCNF1 KCNC2 SLC37A2 APOH APOA1 SLC24A5 SCN9A MIP CHRNE ABCB1 CACNA2D4 KCTD5 SLC8A2 KCNK5 SLC25A24 TIMM8A SRPX2 KCNJ10 SLC39A4 SLC16A8 APOL4 SLC35D3 NUP160 COX18 SAA2 TLL2 NKG7 SLC1A6 SLC25A28 SEC14L4 NECAP1 SLC1A3 KCNK3 CAPRIN2 SLCO4A1 SLC2A10 ATP6V1C1 GOPC SLC49A3 SLC44A3 TTPA SLC25A45 PITPNA IPO7 SLCO1B3 SLC1A7 SLC20A2 SLC45A2 TIMM8B CUZD1 VPS33B CHRND SLC4A9 SLC67A2 SLC16A3 KCNH6 CNTNAP3 SLC4A8 SELP SLC39A10 SLC16A9 APOD ABCC1 SLC45A1 SLC6A1 SCN4B LAX1 ATP6V0A4 TOM1 RHCG SLC7A10 SLC25A17 APOC3 SLC15A4 ABCA2 SLC39A1 SLC2A6 ATP11B SLCO6A1 SAA4 CHRNB4 BPIFB3 SLC5A5 ATP5F1C SLC23A1 SORT1 ATP6V1B2 SLC25A14 KCND2 FLVCR2 ATP5MC2 GID8 SLC16A12 SLC44A5 ATP1A1 MFSD8 SLC25A4 SLC25A19 SLC6A11 SLCO1A2 SLC5A12 KCTD9 MRS2 ATP5PO KCNA3 AQP6 NRP2 KCNA4 CHAC1 SLC30A1 SLC25A40 ATP11A SLC35B4 KCNMB3 REEP5 SCN1A CHRNG TYW1 PITPNM1 SLC5A10 SLC25A34 SLC2A7 SCN4A COG4 ATP1A3 STAM SLC35A3 ABCA7 ATP2C1 KCNMB1 KCNN1 SLC34A3 ATP2B2 KCNK7 SLC4A3 AQP9 AP3D1 SLC34A1 SLC26A11 ABCC5 ABCC2 CACNG5 CATSPER4 CUTA FREM3 IZUMO1R KCNK13 SLC35D4 PDGFD TYW1B REEP1 ATP5PF SAAL1 ATP2B1 FOLR2 UCP1 CACNG4 SLC20A1 ATP7A TLL1 ATP6V1G1 AFP ATP2B3 SLC2A9 GET3 CNTNAP2 KCNK4 SLC35D2 SLC45A4 SLC44A4 SLCO5A1 SLC4A2 KCTD17 SLC2A4 CUBN SLC25A20 MCFD2 SLC16A7 SLC27A6 HCN4 KCNJ3 SLC25A32 C2orf66 SLC30A10 SLC30A4 SLC7A13 ABCG2 SLC9C1 SORCS1 ATP6V1C2 SLC8A1 ATP6V1G3 SLC30A6 ABCC8 BPIFA3 SLC16A5 SFXN1 SPNS3 ATP10A PDGFC CATSPER3 KCNK15 CSMD1 SFXN4 KCNN3 SLC25A12 ATP6V0B CACNB1 SLC28A2 SLC25A5 SLC30A9 SUSD6 MEP1B KCNK6 CUTC SVEP1 MTTP SLC25A27 SLC22A13 SLC25A52 SLC7A4 SLC35A2 SFXN5 CACNA2D2 WDFY1 SLC7A3 TIMM22 SEC61A2 SLC35D1 SLC9A8 SLC51A SLC9A5 KCNMB2 SLC37A4 LRPPRC KCNE5 CFHR4 ATP5PB SLC14A1 KCNJ12 SLC6A20 SLC22A6 SLC6A18 SLC35B3 ABCC4 SLC30A2 SEC61A1 SLC43A1 SLC12A2 ATP9A SLC6A2 SLC12A6 SLC39A13 SLC7A14 SLC22A5 SLC43A2 SLC30A5 GGA3 COL4A4 KCNB2 KCNA5 KCNS3 CACNB2 ABCA6 SLC22A24 SLC9A2 TPCN1 SLC11A2 NRXN1 SLCO2B1 SLC39A9 SUSD3 SLC25A26 SNX15 RTBDN CFHR3 ABCB4 ABCD2 ABCB9 ABCA12 KCNA10 SLC17A8 CACNA1D KCNC3 CACNB3 ATP6V1D SLC22A7 KCNE3 CNTNAP4 MFSD1 SLC4A11 SLC30A8 SLC35E2B TPCN2 CHAC2 ATP13A3 SLC13A4 NETO2 ABCC12 SLC35G5 ATP5MC1 KCNJ4 TM9SF3 SLC35C1 SLC13A3 TTR SLC25A3 KCNE1 SLC26A9 SLC27A1 TM9SF1 SLC4A1AP SLC17A9 KCNA6 RBP3 CD55 SLCO1C1 SLC9A4 NUP50 SLC67A1 ATP12A ABCC3 SLC12A5 ATP6V0A1 HCN2 FXYD2 SLC39A7 IPO9 SELL ABCG1 APOC1 FREM2 SLCO2A1 CCDC80 CSE1L TSPO SNIP1 F13B ATP8B1 SLC9A9 REEP2 SLC13A5 AQP7 APOL6 SLC7A9 SLC25A51 SLC19A1 ATP2A3 SLC26A5 KCNC1 SLC7A11 SLC6A9 KCNK1 SCN1B SEZ6 SLCO4C1 SLC2A2 KCNU1 SLC7A7 CATSPER2 HHIPL1 SLC9A1 SLC13A2 CACHD1 SLC15A2 UCP2 CNTNAP3B SLC11A1 SVOPL SUSD4 SLC17A1 SLC25A36 SORCS3 SLC2A3 KCNJ13 METTL17 KCND1 SLC22A16 SLC29A4 COLEC12 SLC10A7 KCNK12 SEC14L3 SLC37A1 ATP5MC3 ATP6V1F SLC22A17 OCA2 SLC31A2 CACNA2D1 SLC22A3 KCNK2 C4BPA APOB SLC8A3 LAPTM4B ABCG4 SLC49A4 CACNA1A KCNQ4 NRXN3 ABCB10 ABCF2 SLC19A3 SLC25A25 RHBG SLC26A1 KCNH7 SLC17A3 BMP1 ATP10D NUP62 ATP11C REEP6 SLC6A8 SLC47A1 TOM1L2 SLC4A10 CNTNAP1 SLC26A8 SLC30A7 GGA1 SLC31A1 ATP8B3 KCNJ2 SLC25A47 CACNA1F SLC2A5 SLC27A5 SLC47A2 REEP3 ATP13A4 SEC14L5 RHCE SLC22A14 SLC1A4 SLC16A13 SLC10A4 ABCF3 HGS BPIFA2 TSPO2 MARCO F5 URAD SLC26A7 NUP93 ABCA13 NALCN ABCE1 ABCD1 TAP2 KCTD2 CACNA1C SLC15A1 KCNK9 ATP6V0E1 SELE KCND3 SLC22A10 SLC17A5 SCN5A KCNS1 ADGRV1 SLC18B1 ABCC10 SLC6A6 C4BPB HCN1 MPZL2 SLC5A8 SLC71A1 VPS33A SLC5A4 KCNH2 KCNJ14 MCM3AP ABCC11 C6 KCNK10 SLC22A4 TCN2 KCNAB2 MPZ SLC16A2 SLC28A3 SLC33A2 CFH SLC25A53 SLC1A1 ATP13A2 SLC35E1 TCOF1 CACNG8 HHIPL2 HEPH AQP8 SHKBP1 SLC17A2 ATP9B SLC25A13 NUP98 ABCD4 SLC12A4 SLC39A5 KCNB1 KCNK18 SLC35H1 KCNMA1 SLC2A14 LRPAP1 TNPO3 SCARA3 ABCA8 FOLR3 CR2 KCNT1 KCNJ8 FXN CLNS1A SLC25A6 SORCS2 NUP155 ABCA3 SLC22A2 SCN11A SEZ6L SLC35E3 KCNH1 TOMM20L SLC28A1 ATP8B2 SLC37A3 KCNA2 MT-ATP6 SLC35A4 SLC2A12 ATP2C2 HCN3 KCNH3 SLC1A2 PCOLCE ABCA10 CACNA1E SLC27A2 RANBP10 MPZL1 FOLR1 ATP1B3 APOA4 RHD SLC2A13 SLC5A7 IPO4 SLC12A7 DDI2 SLC10A6 CACNA1B SLC25A41 KCNG3 SCARA5 SLC8B1 SVOP KCNN4 SLC25A1 SLC25A21 SLC9A3 SLC22A15 SLC9A6 SLCO1B1 SLC30A3 SLC7A6 SLC7A1 SLC35B2 AQP3 SLC18A1 LIM2 SLC1A5 APOF CFHR5 SLC38A10 ABCB7 CR1 CNGB3 KCNJ1 KCNG1 CTHRC1 SLC6A19 DCBLD1 ATP1B1 ATP13A1 SLC38A5 APOC2 SLC25A16 ABCB6 ATP6V0C PITPNM2 PITPNB BPIFB1 PEX3 KCTD3 TIMM23B CAPRIN1 TAP1
Column: pone.0067546.s002.xlsx-Supplementary_Table_2-Gene_Symbol
Caption: of CECs. We were therefore interested to examine the expression of transporters in CECs (**Table S2**)  Transporters. List of transporters (based on PANTHER classification system) and their respective RPM values for young CEC-DM, old CEC-DM, CEC cultures and corneal stroma. This table is a subset of Table S1.(XLSX)  Click here for additional data file

Genes (2003): ZNF786 KRABD5 BRPF3 MRTFB ZNF74 SIM1 YBX1 FOS PRKN ZNF317 AFF1 MLLT10 AFF3 ZNF544 TOX4 CAND2 TBX15 BTBD9 TLE5 GTF2I TFAM JUN QRICH1 ZNF333 ZFYVE9 ZBTB21 HCFC1 KAT6A ZNF215 TCF12 ZNF80 ANKIB1 MORF4L2 DR1 ZSCAN5A FOXQ1 NOTO ZHX3 TBX10 TBPL2 ZNF395 RB1CC1 ZNF98 HES6 ZFP42 TP53 MYCBP E2F1 TBX1 PHF10 BSX TLE3 TRIM73 RING1 ZNF311 ZNF577 HOXC5 HMX2 MYF5 ATF3 PRDM1 XAB2 NFIL3 MLLT1 HESX1 SUPT3H HIF3A TSHZ2 ZNF624 PRRX2 CRNKL1 SIX4 KLHL2 TAL1 ZNF208 NKX2-8 MED21 KLF1 HR SRF ZNF787 ZNF165 IRF6 POU4F1 TFCP2 DNER SF1 GNE ZNF799 RNF25 DLK2 RUFY2 ATF7 ZNF324B HLF ERF ZNF668 PCGF3 ZNF366 ZNF462 ZNF620 SPOP KLHDC4 ANAPC11 ZNF141 ZNF599 ZNF813 ZSCAN26 ZFP92 ZSCAN9 XBP1 ZNF836 LHX2 ZNF784 ZFP62 SOX21 ZNF16 PAX3 ZNF679 SUPT20H ZNF567 CCNC YY1 SIX2 NMI GZF1 PYGO2 FOXG1 TEAD2 ZNF585B ZNF555 ZFP57 EWSR1 ZNF282 ZNF778 KLHL8 MEOX1 PAX8 HOXB2 POLR3H ARID5A LIN9 ZNF862 FOXR2 NRF1 SOX7 GTF3A ZNF429 ZFP37 SUPT5H CHRAC1 FOXO4 ZFAT ZNF572 ZNF700 RAX ELOA TBX6 RUNX1T1 GBX2 TAF13 ZFHX2 ZNF143 SND1 CAVIN2 ZNF566 ZNF8 PAX4 SP110 GRHL1 FOXO1 HOXB5 ZNF322 ZSCAN22 KLHL20 ZNF354C ZNF142 KLHDC7B FOXD4L1 MIER2 ZBTB48 USF2 ZNF548 KLHL38 TBX19 KLHL11 GABPA ZIM3 ESRRG SRFBP1 PDX1 ZNF749 IRF8 SCML2 NACC1 RNF19A ZNF710 ONECUT1 MAFB GTF2B RBM38 CCNL2 ZNF516 ZFY ZNF138 NFE2L3 SMYD3 E2F8 ZNF117 CDX1 CTBP1 PHF21B GATA5 NCOA3 EGR1 HEY1 ZBED4 ZNF90 TLX2 NPAS2 TCF20 ZNF560 KLHL31 ZNF596 ZEB2 TRIM74 ZC2HC1B ZNF358 ZFP82 SALL4 HOXA3 GLIS2 NCOR2 ZNF678 ZNF595 LIMD1 TBX21 KLHL3 PBX4 KLHL1 ZNF331 ZBED8L ZNF575 NFIB STAT3 ZNF556 KLHL7 CNOT7 ZNF563 ZBTB39 HNF1A ZNF14 ZMYM2 TAF11 TCEAL2 PDCD2 ZNF25 BTBD6 ZNF491 ZNF280C PBX3 HDGFL2 SP2 ZBTB4 AATF ZNF433 HOXA6 PJA2 TCF15 ZFYVE19 PRDM4 EVX2 ZSWIM2 CNOT4 ZNF628 PHF20L1 RBX1 FOXD2 KEAP1 ASCL3 RBL1 ZFYVE26 TAF15 ARIH2 PAX5 CUX1 LRRC73 NFYB ZNF430 ZNF304 ZNF684 NFE2L2 ZNF33B ZBTB45 NFIC ERG SOX4 ZNF442 ZBTB6 SKOR1 POU5F1B KLHL28 GTF2H3 MYOD1 RUNX3 IRX2 FOXN2 SIX5 NFATC3 FOXB1 DRGX JADE3 ZNF561 ZNF268 ZCCHC3 ZSCAN20 HOXC10 EOMES ZNF169 CRIP2 MORF4L1 HBP1 ALX1 EP300 MKX ZNF768 ZC3H15 DLX1 POU6F2 TFE3 KLF14 BARX2 GLIS3 L3MBTL3 MYNN BCL6B ZNF837 ZNF10 KLHL30 CD86 NRIP2 ZNF625 ARID3C LMO3 OSR2 RNF125 NR2F2 NR2E3 ZNF470 NAB1 PHTF2 ZNF177 RLF TLE4 ZBTB26 RFXANK MLX ZNF213 MYBL2 TFAP2D ATF1 ZNF417 FOXF1 AJUBA GSC ZNF692 ZNF302 ZNF200 TCEAL5 BHLHE41 ZFYVE28 ZNF146 KLHL32 IKZF4 FOXD3 DMBX1 CBX4 ZUP1 SMARCC2 SKOR2 KDM6B SOX11 ZNF473 FEV CCNK KBTBD11 GTF2A2 MITF POU2F1 ZMYM5 PLAG1 HOXB9 PKNOX2 DLK1 ZNF57 BATF2 ZNF860 ZNF500 ZNF281 CAMTA1 CNOT3 TCERG1L PASD1 NR0B1 CRELD2 NKX6-1 ZNF573 ZNF764 METAP1D ZNF747 RNF114 ZNF133 ZNF20 LDB1 VGLL3 BHLHA15 KLF11 JARID2 ZSCAN5B MNAT1 KLF12 FEZF2 ST18 NKX1-2 ZXDA CT47A12 PCGF2 ZSCAN16 CRTC1 NACAD ASCL2 GTF2H4 KLHL13 KAT6B NFE2L1 ZNF251 ZSCAN23 CCNL1 HHEX TAF7L WTIP ID4 SMAD1 FOXJ3 ZNF394 PURB ZNF606 ZNF626 E2F6 PCGF1 ZNF329 GCM2 ZNF292 ZNF496 ZNF22 SMAD6 MSX1 OVOL1 RORB PEPD DUX4 CAVIN1 HNF4A ZNF528 MYT1 ZNF451 SP8 CCNH ZNF276 HOXB4 HES7 ING4 RNF185 RNF166 NR3C1 HDGFL1 FOXD4L6 ELF2 NR4A1 ZNF267 ZKSCAN8 TCF3 LBX1 EPAS1 ZNF239 NR4A2 FOSB GSX1 HOXB1 ZNF527 ZBTB35 PITX1 FBXO42 NFXL1 ZFPL1 CD248 PGBD1 IKZF3 PBX1 MAFG TCF23 ZNF517 ZIC5 YBX3 RREB1 EDF1 SPOPL ZNF354A LHX5 ZNF443 SPI1 ZFX ZNF26 ZNF121 HOXC8 PPARG ZBTB11 SMAD5 SHOX GRHL3 NEUROD1 CEBPA PAX6 RNF180 ZBTB5 FOXM1 ZSCAN2 NRIP1 ZKSCAN1 MXD1 ETV3 ZNF407 POLE3 HOXC12 PRDM10 TSC22D4 HDGF RUNDC3B LHX6 ZFYVE27 NKX3-2 TLX1 ZNF843 ZNF223 ZFP90 ZNF493 ARX PROX2 ZNF662 ERMAP VEZF1 NPDC1 ZNF397 ZNF347 ZNF518B DLX4 ZSCAN32 CAND1 KLHL12 SPRYD4 ZNF436 PRDM9 ZBTB17 ZNF441 OVCA2 KLF8 NR1I2 PSMD14 HMGXB4 SREBF2 ZFP64 SIM2 MYBL1 ZNF461 ZNF426 PRRC2B SPRY1 ZNF689 SP4 NKX2-6 REST RUVBL1 LIN28A ZNF81 MEF2C FHL2 ZNF140 RNF14 JMJD1C RYBP SP3 NCOA4 SAP30BP ZNF521 NEUROD4 TCEAL8 ZNF765 NOTCH3 TAF1L CTCF PFDN1 SPIB CREB3L3 PQBP1 CARD8 PHF1 ZNF738 KLHL33 OTX2 GATAD1 ISL2 MNT CDIP1 ZNF770 ELF5 ELL PGR NAB2 KLHL23 TCEAL4 METAP1 PRDM16 TADA2B RNF217 NOTCH2 ZNF398 TEAD3 PJA1 HMGB2 RNF152 FOXS1 ZNF384 ZKSCAN3 GPT TCERG1 E2F2 ZZZ3 TSC22D3 NFE2 TFDP1 KBTBD12 EGFL6 ETV4 SOX8 ZBTB20 STAT5A ZNF229 KDM6A SSX7 PER1 KLHL41 KHDRBS3 GLI2 OCEL1 NKX6-2 ZNF91 DLX3 DTX4 PEG3 ZNF236 ZNF619 SAFB EIF3H MYC ZHX1 RXRA TEF DLL3 ZNF585A ELL3 ZNF280D ZBTB25 ONECUT2 ZNF280B PRRC2C GLI3 ARIH1 BLOC1S1 SRY SATB2 JADE2 ATOH1 TAF10 AHR EMX2 KBTBD4 LHX4 ZNF772 FOXJ2 ZNF653 ZNF337 SOX30 ZNF557 ZNF300 OLIG2 UBP1 LBX2 TFEB DTX3 POU2F3 SIX1 SERTAD2 JUND ZNF217 PLEKHF1 HOXC13 SLC4A1AP AR HOXC4 ZNF275 SOX18 DBP NOTCH1 ZNF875 RNF11 ZNF675 ZNF385D TFAP4 ZNF660 MGA PDCD1LG2 PPARA BATF3 FOXA1 IKZF2 ZFYVE21 RXRB ZBTB43 KLHL22 ZNF841 PPARGC1B CREB1 DTX3L TGIF1 KLHL29 EVX1 ZMYM3 ZNF705G NR1I3 BHLHE23 ONECUT3 AEBP2 ZBTB7C PRDM14 OTP RNF138 ZNF43 SNAI1 ZNF184 SAFB2 GCNA HLX FOXJ1 ZNF564 ZNF549 TBX20 PROX1 LEUTX ZSCAN1 ZNHIT1 MED13L PYGO1 GLIS1 ANKRA2 KLHL4 FHL5 SCML4 ZNF157 ZNF174 MYOCD ZBTB18 HMX1 HMG20B CCNT1 ZBTB32 ZNF484 YEATS2 ZNF613 ZBED1 ZNF45 PDCD2L ZNF763 PCGF5 NEUROD6 ZNF83 ZNF460 HELT NANOGP8 ZNF439 PER2 ZNF264 FOXN1 CREBBP MEF2A ZSCAN12 ZNF160 ZCCHC4 UTY ZNF695 ZNF600 ZNF558 RBAK DLL4 ZNF777 MXI1 PHOX2B KLHDC2 ATOH8 MNX1 HES4 ALX3 NKX6-3 TAF2 TLE2 ZNF124 ZFP3 ZNF41 DPF2 SNAI3 GTF2H1 ZNF536 PPARD PPRC1 BCL11A E2F4 SUPT6H UBAC2 NFRKB MAF1 ZNF835 KLF4 SCRT1 MBTD1 CBFA2T2 CITED2 TRIM61 ZNF730 FOXN4 HEY2 ZBTB14 RNF6 HSF1 FOXL1 ZNF782 TGIF2LX HIVEP1 PHF21A LIN28B ZBTB7A SPRY4 VSX2 FOXR1 TBP PWP1 ZNF576 LHX3 ZNF256 TAF9 KLF15 ZNF30 NFATC2 ZNF816 ZMAT1 ZNF23 GTF2IRD1 NR2C1 SBDS MRTFA TP53BP1 HOXD1 GATA1 NR5A2 PAX1 TAF12 ZNF672 LMX1A GFI1 SOX1 ZFPM1 ZNF100 CRTC2 ELF4 ZNF250 QKI LIMS3 CRX MLXIP HES5 POU3F1 ID3 ZNF467 IRX4 ZFP2 TLE6 STAT6 LRRFIP1 TAB3 ATF2 NFKB2 VGLL1 NCOR1 FERD3L HOXD12 SIN3B MYBBP1A ZMAT3 FLI1 POLR2D NFATC1 TEAD4 ARID4A ZNF202 ZNF285 SMAD3 BACH1 ZNF780B NFYC NR2F6 ZNF587 ZNF280A RBPJ TAF5 SOX2 NOTCH4 ZRANB2 ESR2 SNW1 LMO4 ZNF93 JAG2 KLHL35 SMARCC1 NFKBID ZBTB44 ZNF696 ZNF529 ZNF221 CDC5L ZNF721 MIER3 MPND ZNF212 TARDBP ZNF248 ZNF519 TWIST1 SNAI2 KLF9 KBTBD7 ZFPM2 MEF2B BRF1 ZNHIT3 RELA MED17 ZNF362 TGIF2 ARNT MYT1L SP140 GPT2 NR2E1 VSX1 ESX1 BARHL1 MEF2D ZNF346 ZNF423 BCL6 KDM5B ZNF341 MMS19 ZNF33A RUNX2 KYAT1 ZNF391 ZNF286A ZFP69 KRABD4 ETV1 TRIM24 FOXF2 FOXN3 RNF144A PARK7 ZNF75D ZIC4 HMGB4 ZFP30 ZNF396 CASP8AP2 ZNF761 NEUROG2 PHF20 NR5A1 ZNF416 NR4A3 MYOG ZNF485 REPIN1 ZNF707 ILF2 ZNF705D RRN3 ZNF319 ASCL5 MNDA SSX3 ESRRB XPNPEP3 TBXT MED13 ZNF581 SSX5 HIC2 HOXD10 BACH2 HOXB8 THRB FHL3 PURA PLAGL1 ZNF735 KAT8 TFAP2B TP73 ZNF12 ZNF766 KBTBD3 FBLIM1 PLEKHM2 HIVEP3 KDM4B SP100 TAF6L RFX4 BARHL2 ZNF655 ZNF746 ZNF211 HOXD3 SMAD4 KLHL27 ABTB2 POLR2G RNF7 PATZ1 SP5 PHF19 HSF5 BRCA1 ZNF831 NPAS4 NFKB1 EGR3 ZNF28 ARID4B KRCC1 ZIC1 EHF RBPJL ZNF616 PAX9 LDB2 CNOT1 GATA2 ZNF543 ACCS BTBD3 ASCL1 ZNF532 ZC2HC1A SNIP1 ZNF189 TAF5L KHDRBS2 IRF9 ZNF32 LMO2 ZNF254 ZBTB24 BMAL2 BHLHE40 ISX NKX3-1 ZNF654 SUPT16H ZNF180 ZKSCAN5 ZNF260 TCEAL9 ZNF682 ZNF714 ZFYVE1 SPRY2 ZBTB1 SSRP1 ZMYND11 ZNF17 GTF2F1 ZNF263 ASCL4 TBX2 NCOA1 PHC3 STAT4 FUS RUFY1 DACH2 E2F5 SALL2 HES1 FOXD1 KLHL36 ELK3 FIZ1 KBTBD8 NRL GLI4 SCX GTF2E2 NRIP3 SP1 UNCX ABTB1 RARA RFX7 HSFY2 FIGLA PRRC2A SUPT4H1 EPM2AIP1 NR3C2 SMYD4 ZNF181 TBX18 TRIM56 NR2F1 TRIP4 ZNF783 ING2 ELK1 TFCP2L1 TBX4 ZMAT2 POU4F2 LZTR1 AHRR TSC22D2 TCEA2 MLLT6 ZNF48 ZNF629 ZNF630 ZNF829 ZNF367 KLF13 ZMYM1 GON4L OLIG1 ZNF444 TRIM33 ZNF513 ZNF551 BRF2 ING5 MYCN ZKSCAN2 TBX3 KLHDC1 GTF2E1 ZNF530 PRDM6 NACA KDM4A CRB3 JADE1 ZNF320 NEUROG1 ELK4 CREB3 ZNF704 KHDRBS1 DACH1 KLHDC8B KDM3A BTF3L4 JUNB ZNF385C ZNF611 DPF3 KBTBD2 SPZ1 VAX2 KLHL9 FOXB2 FOXD4 FOXE3 ZNF559 OLIG3 ZFYVE16 CDCA4 ELL2 MED12 BARX1 SIN3A TRIML2 TRIM28 ZNF705A ZNF571 CREB3L2 ZSCAN10 PTTG1 MAML2 GFI1B HCLS1 E4F1 ZNF101 MSL3 TLX3 ZNF669 RFX3 HOXA2 ZNF618 ZNF114 SOX13 FOXK1 STK31 SALL3 HOXC6 PRRX1 XPNPEP1 HOXC11 STAT1 CFAP20DC POU6F1 HOXC9 ZNF44 ING3 FOXA2 OVOL2 NKX2-5 ZNF691 ZNF568 ZNF335 HOXA13 MIER1 ZSCAN5C YBX2 DCP1B LRRFIP2 PML DLL1 MEOX2 ZNF586 ZNF222 ZNF135 GTF2A1 HEYL KLHL26 ESRRA ZNF646 ZNF740 NPAS1 TOX3 RBL2 SOX10 ELF1 KLHDC9 ZNF419 IRX6 TAF7 KLF6 ETV7 STAT2 ZNF408 RORC KLF2 E2F7 ZNF415 PCGF6 NKX2-3 ZNF680 PRDM2 ZNF224 ZXDC ZNF7 HOXA7 OCLN ZNF19 ZBTB46 ZNF701 KLHL14 TAL2 EGR2 GATA3 ZNF676 KLHL10 ZNF154 ZNF665 ZNF75A CCIN ZNF34 ZBTB12 ZNF615 POU3F4 TSHZ3 LHX9 IRF7 MZF1 CDX2 KLHDC7A MARVELD2 CRTC3 TCEAL6 ZNF70 MTF1 MIXL1 CREB3L1 DRAP1 RUNDC3A CEBPE DPF1 SNX29 PLEKHF2 ZNF84 SOX6 PRDM13 MXD4 ZNF621 ZNF546 ZNF483 FOXI2 ZNF570 DNTTIP1 NR6A1 FOXP1 ID2 ZSCAN30 MED25 UTP6 BMI1 TOX2 ZBTB34 ZNF644 ATF6 ZNF648 ETV2 ZNF277 SCRT2 ZMYND10 KLF10 KLF16 ZNF343 TCEAL7 ZNF512 ZNF132 ETS2 ZNF780A LHX1 EN1 GRHL2 HOXA11 CD274 UHRF1 KLHL40 IFI16 CBFA2T3 ID1 ZNF597 ZKSCAN7 ZNF526 GTF2H2 UBTF SATB1 ZNF641 TCEANC2 TCEAL3 SOX9 ZNF234 ATXN3L ZNF274 SP140L HINFP KDM3B USF1 NFATC4 MAX CFAP20 FOXH1 NKX2-4 CRIP1 SP6 NRBF2 ZNF296 ZNF205 VDR ZNF709 ZNF671 EGR4 KLF7 LMO1 ZNF580 POU1F1 TNRC6B BTF3 ZNF214 RARG ZNF316 PSIP1 ETV5 HOXB6 ZNF699 PHF14 ZNF432 PRDM5 ZNF821 ZMYM4 ZNF449 BRD1 ZNF514 SCMH1 HNF4G CTCFL MAFF DBX2 HOXD8 ZBTB47 ZFP28 FOXI1 ZNF107 ZNF287 SOX5 NCOA2 ZBTB16 SUB1 RUVBL2 MSC TSHZ1 MED12L EMX1 ZSCAN4 ZNF227 POU3F3 POU2F2 RBM24 ZNF846 EED PKNOX1 TCF21 ZNF76 ZNF507 PIR SHOX2 ZNF785 RNF2 ZNF649 HAND2 ZNF623 TAF9B THRA CITED1 ZXDB WT1 ZNF18 JAG1 FOXO3 ZNF737 ZNF487 GBX1 HOXB7 LHX8 MAML3 ZNHIT2 IRF1 ZNF711 BHLHE22 CBX2 TSC22D1 PBX2 CT47B1 HOXA1 RNF19B CAMTA2 YAP1 YY2 ZNF225 KBTBD6 SFMBT2 ZNF664 HSF2 GAS7 ZNF823 FOXL2 ZNF775 SREBF1 ZNF773 ZNF793 ZNF713 ZNF610 METAP2 ZNF334 OSR1 SP7 ZFP14 BRPF1 MAFK GABPB2 HSF4 ZNF589 RELB KLHDC10 RBBP5 ZBED5 CREB3L4 BMAL1 RFX1 ZNF486 NR1D2 BTBD2 HOXB3 HIVEP2 MYCL ZNF404 HAND1 BRCC3 KRABD2 PITX2 GTF3C3 MEIS1 ZNF136 GAN GCFC2 FOXC1 MSX2 POU3F2 ZNF37A ZNF716 XPNPEP2 NKX1-1 SMAD9 CBX7 TFDP2 ZNF420 HMX3 TGIF2LY ZMYND8 ELOB TFEC AFF2 KLHL18 TADA3 SMAD2 ZNF790 TCEA3 HOXD4 IRX5 NACA2 SOX12 CEBPB MEIS3 ZNF266 ZNF235 SCAND3 YEATS4 ZNF658 THOC2 MLLT3 SKIL TIPIN ZSCAN25 ZNF230 NHLH1 ZNF683 ZKSCAN4 SAMD13 TAB2 VAX1 HCFC2 MED4 RFX2 ZNF605 MAFA BUD31 ZEB1 DUXA SLC2A4RG KLHL24 LYL1 FOXD4L5 ZNF226 FOXO6 ETS1 NDC80 CCNT2 DLX6 SOX14 SMYD2 ZNF627 ZNF805 TTF1 TAF1 RNF4 ZNF808 SKI GTF2IRD2 RFX5 ELOA2 ZNF674 SOX17 ZBTB40 NFAT5 RFX6 KDM5D RARB ZNF219 ARID5B PRDM12 LITAF MTF2 ZNF385A L3MBTL4 ZBTB38 HMG20A ZNF488 BNC1 COPS5 IRX3 RHOXF1 NHLH2 MYF6 CTBP2 SPRY3 PTF1A ZNF175 MDFI TNFAIP6 ALX4 MYB CLOCK ZNF99 NFYA HOXA10 SNAPC4 CAVIN3 SALL1 ZNF497 RLIM ZNF148 TBX5 ZFHX3 ZNF687 ZFP69B NELL1 DTX1 FOXA3 PHTF1 ZBTB49 KYAT3 ATF4 CUX2 BHLHA9 CCNQ ZMYM6 SIX3 IRF3 TCEA1 ZNF354B ZBTB41 FOSL1 KLF17 CASZ1 NR0B2 E2F3 CITED4 ZNF525 DEAF1 ZNF681 ZNF283 NEUROD2 SSX1 ZNF471 KIAA1958 KLHL15 ZNF383 CNOT8 ZNF552 PPARGC1A RNF5 ZNF24 ZNF569 KDM5C ESR1 MED26 ZSCAN21 PRPF6 TADA2A KLHL5 ZNF197 RBBP8 ZIC2 PPP1R8 SLTM ZFP1 RNF38 ZNF445 ZNF71 TRIM45 SEBOX ZMYND19 ARID3B FOXP4 MED14 ZNF446 HNF1B CDX4 ZNF324 FOXP2 ZNF35 FOXC2 CREM L3MBTL2 ZNF776 HOMEZ YAF2 HOXD11 RUNX1 TEAD1 ZNF583 ZNF468 HOXA4 RABEPK ZNF77 AHCTF1 PYHIN1 REL WIF1 HOXD13 ZNF345 ZNF382 ZBTB33 GCM1 HES3 CNOT2 NKX2-2 SNURF FOXP3 SPDEF TRIM66 DBX1 SHISA5 TBX22 FOXE1 RUFY3 AIRE ZNF667 CD93 ZSCAN31 ZNF480 ZNF594 RAX2 ZNF431 ZNF791 ARGFX ZNF350 RBBP8NL ZNF454 ZNF524 ZNF607 KLHDC8A ZNRF1 ERH PA2G4 SPIC CEBPZ MAF TOX KDM4D ZNF438 ZNF195 HIF1A NFIA ABTB3 ZNF79 AIM2 ZNF418 ZBTB2 ZNRF2 NACC2 GTF2F2 KLHDC3 PITX3 DPRX OTX1 ZNF425 KLF5 RSF1 THRAP3 IRF2 THAP12 NOBOX TCEAL1 NKX2-1 PTOV1 JDP2 PER3 RXRG IRF4 DLX2 NPAS3 ZNF3 ZNF550 C1D TBR1 PHOX2A PURG ZNF670 SOX15 FOXK2 HIC1 FSD1L MED6 TFAP2E HES2 HDGFL3 HMGB3 CRIP3 KLHL21 NFIX SIX6 BCLAF1 MAZ MED27 TBPL1 MSS51 TCF4 ELF3 RB1 ZNF579 NFKBIZ ZSCAN29 DTX2 VENTX RNF144B DLX5 KLHL34 ZHX2 ZNF582 MDFIC BNC2 RFPL4B VGLL2 DMTF1 HOXA9 ZNF257 IKZF5 NR2C2 ZNF574 HOXB13 GLI1 SFMBT1 SMYD1 NANOG ZIC3 POU5F1 NR1D1 ZNF562 MAML1 ZNF134 MED10 CEBPG ZNF440 CIITA TAT ZFHX4 PHC1 ZNF732 GTF2IRD2B ZNF410 KDM4C ZNF155 RNF44 ZNF540 YY1AP1 ZNF385B GNPTAB NFX1 ATXN3 WWTR1 FOSL2 UHRF2 ZNF112 SMARCE1 MYSM1 BTBD1 TFDP3 FOXD4L4 ZNF592 ZBTB7B ZNF639 GATA4 THAP10 BCL11B BATF MXD3 RORA FBLN7 PAX7 IFI35 ZNF501 KLHL42 EN2 CMIP ZBTB37 STAT5B ZNF677 ISL1 ZNF512B ZNF771 IKZF1 ATOH7 GATA6 ZIK1 ARNT2 NPRL2 CBFB ZNF547 HSFX2 ZBTB3 TRIM52 GSC2 IRF5 FHL1 KAT5 HOXD9 ZNF2 CRELD1 ZNF502 GSX2 ZNF273 MECOM HMGB1 SAMD1 ZNF708 ZNF652 NEUROG3 ZNF284 ATF6B KLHL17 ZNF85 CBX8 SOX3 ZZEF1 ZMAT4 PRDM15 ZNF510 FEZF1 PAXBP1 TFAP2A TP63 ZMYND12 PROP1 ZNF565 ATF5 MLXIPL POLE4 KAT7 RAI1 PHF12 RHOXF2 IRX1 L3MBTL1 DCP1A PRDM8 ZNF232 AFF4 ING1 ZSCAN18 ETV6 PAX2 SCML1 AADAT ZNF774 TFAP2C POU4F3 ZNF479 ZNF233 MEIS2 ZNF827 ARID3A PLAGL2 TLE1 ZNF92 TAF6 ZNF490 LMX1B HOXA5 ZNF789 PHC2 KLF3 ZNF554 TRPS1 CREB5
Column: pone.0067546.s004.xlsx-Supplementary_Table_4-Gene_Symbol
Caption: aim, we looked at the expression of cytokine receptors (Table S3) and transcription factors (**Table S4**)  Transcription Factors. List of cytokine transcription factors (based on PANTHER classification system) and their respective RPM values for young CEC-DM, old CEC-DM, CEC cultures and corneal stroma. This table is a subset of Table S1.(XLSX)  Click here for additional data file

Paper: PMC3699644
